Paper: PMC9246868 (part 1 of 2)
Gene lists read by software from the paper's tables and supplementary files (Rummagene). Names were converted to human gene symbols, whatever the organism studied; row order is not kept.

Column: NIHMS1778911-supplement-Statistical_Extended_Data_Fig__2.xlsx-ExtDataFig2A-Unnamed_1; NIHMS1778911-supplement-Supplementary_dataset_1.xlsx-High_Conf__Cys_ABPP_Data-SYMBOL
Caption: positive regulator of the tumor suppressor p5324 (Fig. 1b, Extended Data Fig. 2a, and **Supplementary Dataset 1**)
Genes (577): ABCE1, ACAA1, ACADVL, ACAT1, ACBD6, ACLY, ACTN4, ACTR1A, ACTR2, ACTR3, ADAR, ADD1, ADK, AFG3L2, AHCYL1, AHNAK, AIMP2, AKAP8L, ALDH18A1, ALDH1B1, ALDH2, ALDH5A1, ALDOA, ANAPC7, ANKRD54, ANLN, ANP32A, AP3D1, APEH, APOBEC3C, ARFGAP3, ARID2, ARPC2, ATP5PO, ATP6V1A, ATP6V1G1, BAG3, BCCIP, BLVRA, BOP1, BORCS7, BPNT1, BTF3, C18orf21, CAMSAP2, CAND1, CAP1, CAPN2, CAPNS1, CAPZB, CBX3, CCAR2, CCND3, CCT3, CCT4, CCT7, CCT8, CD2AP, CDC42, CDK2, CDKN1A, CDKN2AIP, CEP170, CFL1, CHD4, CHERP, CHMP1A, CHMP5, CIAPIN1, CLCC1, CLIC1, CLIC3, CLIC4, CLP1, CLTA, CMAS, CNN2, CNN3, CNOT4, CNP, COMMD6, COQ8B, CORO1C, CPNE1, CPOX, CPSF1, CPT1A, CRABP2, CRIP1, CS, CSE1L, CSK, CSNK1G2, CSNK2A2, CSRP1, CSTF2, CSTF2T, CTBP2, CTNNA1, CTNND1, CTSD, CTTN, CUL4A, DARS1, DBNL, DCK, DCUN1D1, DCUN1D3, DCXR, DDA1, DDX1, DDX17, DDX19A, DDX24, DDX3X, DDX5, DDX59, DENND4C, DHX9, DLAT, DNAJA1, DNMT1, DNPEP, DPYSL2, DPYSL3, DSP, DSTN, DTNBP1, DTX3L, DUT, DYNC1H1, DYNLL1, E2F4, ECT2, EDC3, EEF1G, EEF2, EIF2B1, EIF2S1, EIF2S3, EIF3F, EIF3J, EIF3L, EIF3M, EIF4E, EIF6, ENO1, EPPK1, EPRS1, EPS8L2, ERCC3, ERH, ERI1, ERO1A, ESRP1, ETHE1, EXOSC3, EXOSC4, EXOSC7, FAM120A, FAM185A, FASN, FBL, FBXO30, FDFT1, FHL2, FLNA, FLNB, FOXK1, FUBP1, FUBP3, G6PD, GAPDH, GART, GATAD2B, GATM, GBA1, GDI2, GFPT1, GGPS1, GLRX5, GMPR2, GMPS, GOPC, GOSR1, GOT2, GPT2, GPX4, GRPEL1, GSK3A, GSR, GSTK1, GSTM1, GSTM3, GSTM4, GSTO1, GSTP1, GTF2F2, HAT1, HCFC1, HDGF, HELLS, HGS, HMGCS1, HNRNPA2B1, HNRNPDL, HNRNPF, HNRNPH1, HNRNPK, HNRNPL, HNRNPM, HNRNPR, HNRNPU, HNRNPUL2, HPCAL1, HPRT1, HSD17B10, HSP90AA1, HSP90B1, HSPA8, HSPBP1, HSPD1, HSPH1, IDH1, IFT22, IL18, ILK, ILKAP, INF2, IPO5, IPO9, IQGAP1, ISCU, IST1, ITPA, KARS1, KDELR1, KDM3B, KLC1, KLF16, KRT13, KRT17, KTN1, L2HGDH, LANCL2, LAP3, LARP1, LARP4, LASP1, LGALS1, LGMN, LIMA1, LIN7C, LMNA, LONP1, LRRC47, LRRC59, MAP2K3, MAP4, MAPKAPK2, MAPRE1, MARCKSL1, MAT2A, MBIP, MBNL2, MCCC2, MCM3, MCM4, MCM6, MDH2, MECR, MED29, MED8, METAP1, MGME1, MGMT, MIDEAS, MINDY3, MKI67, MOB4, MRPL21, MRPL44, MRPL58, MRTFA, MT2A, MTA2, MTCH2, MTHFD1, MTHFD1L, MTMR2, MYL6B, MZT1, MZT2B, NAA10, NAA15, NACC2, NAMPT, NAPRT, NARS1, NCAPD2, NEURL4, NFU1, NHP2, NIBAN2, NIPSNAP1, NOC2L, NOL10, NOP16, NOP56, NOSIP, NSUN2, NTMT1, NUBP1, NUDCD1, NUFIP2, NUP153, NUP214, NUP50, NUP58, NUP62, NUP85, NXF1, OAT, OGA, OGFR, OSBPL10, OTUB1, OTUD6B, OVCA2, PABPC1, PAFAH1B3, PAICS, PALLD, PARD3, PCBP1, PCBP3, PCBP4, PCK2, PCLAF, PCMT1, PCNA, PDCD6IP, PDHA1, PDIA3, PDLIM1, PDLIM5, PEBP1, PEPD, PES1, PFAS, PFDN5, PFKP, PGAM1, PGK1, PGLS, PGM2L1, PGP, PHF12, PHF5A, PIN1, PKM, PKP2, PKP3, PLEC, PLK1, PLOD1, PLOD3, PLS3, PML, POLD3, POLDIP2, POLR1E, POLR1G, PPA2, PPIA, PPIH, PPL, PPM1G, PPP1CC, PPP2R1A, PPP5C, PRDX5, PRDX6, PRKAR1A, PRMT1, PRRC2C, PSMA4, PSMA6, PSMB7, PSMB8, PSMC1, PSMC2, PSMC3, PSMC6, PSMD11, PSMD13, PSMD2, PSMD6, PSMD9, PSME1, PSME2, PSME3, PSMG1, PTGES3, PUF60, PUS7, PXN, PYGB, RAB21, RAB7A, RAC2, RACK1, RAD50, RAN, RANGAP1, RARS1, RBM25, RBM47, RBMXL1, RCC2, REEP5, RFC2, RIF1, RING1, RNF114, RNF214, RNF40, RNPEP, RPL10, RPL11, RPL12, RPL14, RPL18, RPL18A, RPL23, RPL24, RPL27A, RPL3, RPL30, RPL32, RPL34, RPL36A, RPL4, RPLP0, RPP25, RPS11, RPS12, RPS17, RPS2, RPS20, RPS21, RPS25, RPS27, RPS27A, RPS28, RPS3, RPS5, RPS6, RPS8, RPSA, RRBP1, RRP1B, RTKN, RTN4, S100A10, S100A14, SEC13, SEC61B, SEPHS1, SERPINB6, SF3B1, SF3B5, SFN, SGTA, SH3GL1, SIPA1L3, SKP1, SLC25A5, SLK, SMARCC1, SMC1A, SMC2, SMN1, SMNDC1, SNAPIN, SNRPD2, SNRPF, SNU13, SNX6, SOD1, SOX2, SPC25, SPINT2, SPR, SPTBN2, SQSTM1, SRP9, SRSF9, STIP1, STK24, STK26, STUB1, SUCLA2, SUCLG1, TAF12, TAGLN2, TALDO1, TBC1D4, TBCE, TCP1, TES, TIGAR, TIMCC, TIPRL, TK1, TLN1, TMLHE, TMOD3, TMPO, TNFRSF12A, TNPO1, TNS4, TOE1, TPI1, TPX2, TRIP11, TRIP6, TRMT6, TRMT61A, TSEN15, TSFM, TSLIG3B, TSN, TTC1, TUBA1A, TUBA1B, TUFM, TXLNA, TXNDC12, TXNDC17, TXNDC5, UBA1, UBA52, UBA6, UBAP2, UBE2K, UBE2V1, UBE3A, UBR5, UCK2, UGDH, UGP2, UNC45A, UQCRC1, UQCRC2, URI1, USP3, VASP, VAT1, VBP1, VDAC1, VDAC2, VDAC3, VIL1, VPS26C, VRK3, WAPL, WDR45B, XPO1, YWHAG, YWHAQ, YWHAZ, ZC3H13, ZC3HAV1, ZFYVE21, ZNF346, ZNF609

Column: NIHMS1778911-supplement-Supplementary_dataset_1.xlsx-All_Cys_ABPP_Data-SYMBOL
Caption: positive regulator of the tumor suppressor p5324 (Fig. 1b, Extended Data Fig. 2a, and **Supplementary Dataset 1**)
Genes (1262): ABCE1, ABL1, ABT1, ACAA1, ACAD8, ACADM, ACADSB, ACADVL, ACAT1, ACBD3, ACBD6, ACLY, ACOT2, ACOT7, ACOT9, ACSF2, ACTB, ACTL6A, ACTN1, ACTN4, ACTR1A, ACTR2, ACTR3, ADA, ADAR, ADD1, ADK, ADO, ADRM1, ADSS2, AFAP1, AFG2B, AFG3L2, AGO2, AHCY, AHCYL1, AHNAK, AHNAK2, AHSA1, AIMP2, AKAP17A, AKAP8, AKAP8L, AKIRIN2, AKR7A2, AKT1, AKT2, ALDH18A1, ALDH1B1, ALDH2, ALDH3A1, ALDH5A1, ALDH6A1, ALDH7A1, ALDH9A1, ALDOA, ALG13, ANAPC7, ANKLE2, ANKRD17, ANKRD54, ANLN, ANP32A, AP2B1, AP3D1, APEH, APEX1, API5, APOBEC3A, APOBEC3C, ARF4, ARF5, ARFGAP3, ARHGAP1, ARID2, ARL8A, ARMCX3, ARNT, ARPC2, ARPC4, ASNS, ATIC, ATP2A2, ATP5PO, ATP6V1A, ATP6V1B2, ATP6V1G1, ATP6V1H, ATXN10, ATXN2, AVEN, BACC1, BAG3, BAG5, BAG6, BBX, BCAS2, BCAT2, BCCIP, BCKDHB, BCL7B, BLOC1S5, BLVRA, BMP2K, BOD1L1, BOLA3, BOP1, BORCS7, BPNT1, BPTF, BRK1, BTF3, BUB3, C12orf57, C18orf21, C4BPB, C5orf22, C8orf82, C9orf78, CACUL1, CACYBP, CAMSAP2, CAND1, CAP1, CAPN1, CAPN2, CAPNS1, CAPZA2, CAPZB, CASK, CASP2, CASP8, CAST, CBFA2T2, CBX3, CCAR2, CCDC85B, CCDC97, CCN2, CCNB2, CCND3, CCT3, CCT4, CCT5, CCT7, CCT8, CD2AP, CDC42, CDC73, CDCA2, CDCA8, CDK16, CDK2, CDK4, CDK5, CDK6, CDKL5, CDKN1A, CDKN2AIP, CELF1, CENPB, CENPH, CEP170, CEP170B, CEP41, CFL1, CHD4, CHEK2, CHERP, CHLSN, CHMP1A, CHMP5, CHRAC1, CIAO3, CIAPIN1, CKAP4, CKAP5, CKMT1A, CLASP2, CLCC1, CLIC1, CLIC3, CLIC4, CLIC5, CLP1, CLTA, CLTB, CLTC, CLTCL1, CLUH, CMAS, CNN2, CNN3, CNOT2, CNOT4, CNP, COASY, COMMD6, COMMD7, COPB1, COPB2, COPS4, COQ8B, CORO1B, CORO1C, CPNE1, CPOX, CPPED1, CPSF1, CPSF4, CPSF6, CPT1A, CRABP2, CREBBP, CRIP1, CRKL, CS, CSE1L, CSK, CSNK1G2, CSNK2A2, CSRP1, CSTF2, CSTF2T, CTBP2, CTNNA1, CTNNA2, CTNNB1, CTNND1, CTSB, CTSC, CTSD, CTTN, CTTNBP2NL, CTU2, CUL3, CUL4A, CWF19L1, CYFIP1, DARS1, DBNL, DCK, DCTN1, DCTN3, DCTPP1, DCUN1D1, DCUN1D3, DCXR, DDA1, DDX1, DDX17, DDX19A, DDX24, DDX3X, DDX46, DDX5, DDX52, DDX59, DDX6, DENND4C, DFFB, DHX15, DHX30, DHX34, DHX36, DHX38, DHX9, DIAPH1, DIDO1, DLAT, DLD, DNAJA1, DNAJC1, DNM1L, DNMBP, DNMT1, DNPEP, DOK1, DPYSL2, DPYSL3, DRAP1, DRG1, DSC2, DSG2, DSP, DSTN, DTNBP1, DTX3L, DTYMK, DUS3L, DUSP11, DUSP3, DUT, DYNC1H1, DYNC1LI2, DYNLL1, DYNLL2, DYNLT1, E2F4, ECH1, ECHS1, ECT2, EDC3, EDC4, EEF1A1, EEF1G, EEF2, EHD4, EIF2B1, EIF2B4, EIF2S1, EIF2S3, EIF3A, EIF3CL, EIF3F, EIF3G, EIF3J, EIF3L, EIF3M, EIF4E, EIF4EBP1, EIF4G3, EIF6, ELAC2, ELOC, ELP4, ENC1, ENO1, ENOSF1, EPHA2, EPPK1, EPRS1, EPS8L2, EPS8L3, ERCC3, ERCC6, ERH, ERI1, ERO1A, ERP44, ESRP1, ESRP2, ESYT1, ETHE1, EXD2, EXOC3, EXOSC1, EXOSC10, EXOSC2, EXOSC3, EXOSC4, EXOSC7, EXOSC9, EZR, FAM120A, FAM177A1, FAM185A, FAM53C, FARSA, FARSB, FASN, FASTKD5, FBL, FBLIM1, FBXO30, FDFT1, FHL2, FIGNL1, FILIP1L, FIP1L1, FKBP4, FLCN, FLII, FLNA, FLNB, FN3KRP, FNBP4, FNTA, FOXC1, FOXK1, FTO, FUBP1, FUBP3, FXR1, G6PD, GAMT, GANAB, GAPDH, GAPVD1, GART, GATAD2A, GATAD2B, GATD3, GATM, GBA1, GCLC, GCN1, GCSH, GDI1, GDI2, GET4, GFPT1, GGPS1, GIGYF2, GINS3, GLRX2, GLRX3, GLRX5, GLTP, GMDS, GMPR2, GMPS, GNB2, GNPNAT1, GOLPH3, GOLPH3L, GOPC, GOSR1, GOT2, GPKOW, GPT2, GPX1, GPX4, GRB2, GRIPAP1, GRPEL1, GRSF1, GRWD1, GSE1, GSK3A, GSK3B, GSPT1, GSR, GSTCD, GSTK1, GSTM1, GSTM3, GSTM4, GSTO1, GSTP1, GTF2B, GTF2F2, GTF2H1, GTF2I, GTF3C1, GTF3C5, HABP4, HADHA, HADHB, HAT1, HCFC1, HDAC1, HDGF, HDLBP, HEATR3, HELLS, HES1, HGS, HK1, HK2, HLA-A, HMGCL, HMGCS1, HNMT, HNRNPA2B1, HNRNPD, HNRNPDL, HNRNPF, HNRNPH1, HNRNPH2, HNRNPK, HNRNPL, HNRNPLL, HNRNPM, HNRNPR, HNRNPU, HNRNPUL1, HNRNPUL2, HPCAL1, HPRT1, HSD17B10, HSF1, HSP90AA1, HSP90AB1, HSP90B1, HSPA1A, HSPA4L, HSPA8, HSPBP1, HSPD1, HSPH1, HTRA2, HUWE1, IAH1, IARS1, IBA57, ID1, IDH1, IDH2, IDH3A, IDH3B, IDH3G, IFI6, IFT22, IL18, ILK, ILKAP, INF2, INPPL1, IPO4, IPO5, IPO9, IQGAP1, IREB2, IRF2BP1, IRGQ, ISCA2, ISCU, ISOC2, IST1, ITPA, ITPKC, JUP, KARS1, KDELR1, KDM1A, KDM3B, KHSRP, KIAA1671, KIN, KLC1, KLF16, KNSTRN, KPNA4, KPNA5, KPNB1, KRT13, KRT17, KRT6A, KRT80, KTN1, L2HGDH, LAD1, LAGE3, LAMC1, LAMTOR2, LAMTOR5, LANCL2, LAP3, LARP1, LARP4, LARP4B, LAS1L, LASP1, LDHA, LGALS1, LGMN, LIG1, LIG3, LIMA1, LIMS1, LIN7C, LLGL1, LMF2, LMNA, LONP1, LPP, LRBA, LRPPRC, LRRC47, LRRC59, LRWD1, LSM14A, LUC7L3, LUZP1, LYPLA2, MAP1S, MAP2K3, MAP2K4, MAP3K20, MAP4, MAPK9, MAPKAPK2, MAPKAPK3, MAPRE1, MARCKSL1, MAT2A, MAVS, MBD3, MBIP, MBNL1, MBNL2, MCCC2, MCM3, MCM4, MCM6, MCM7, MCMBP, MCTS1, MDH2, MECR, MED1, MED17, MED29, MED8, MED9, MEPCE, MESD, METAP1, METAP2, MGME1, MGMT, MIA2, MICAL2, MICAL3, MIDEAS, MIF, MINDY3, MKI67, MKLN1, MMAB, MMS19, MOB4, MORC3, MPND, MPZL1, MRGBP, MRPL21, MRPL39, MRPL44, MRPL58, MRPS18A, MRTFA, MSRB2, MSTO1, MT-ND3, MT2A, MTA2, MTCH2, MTHFD1, MTHFD1L, MTMR2, MVB12A, MVD, MVP, MYH14, MYH9, MYL12B, MYL6B, MYO1B, MYPN, MZT1, MZT2B, NAA10, NAA15, NACC2, NADSYN1, NAMPT, NAPRT, NARS1, NASP, NCAPD2, NCBP1, NCOA5, NCOR1, NDC80, NDUFAF4, NDUFS1, NEK9, NELFA, NELFCD, NES, NEURL4, NFKB1, NFU1, NHP2, NIBAN2, NIFK, NIPSNAP1, NIT1, NIT2, NOC2L, NOL10, NOL6, NOP16, NOP56, NOP58, NOSIP, NPEPL1, NPEPPS, NR2F1, NSUN2, NT5C2, NT5DC3, NTMT1, NTPCR, NUB1, NUBP1, NUBP2, NUDCD1, NUF2, NUFIP2, NUP153, NUP155, NUP214, NUP50, NUP58, NUP62, NUP85, NUP88, NUP93, NUSAP1, NUTF2, NXF1, OARD1, OAT, OGA, OGFR, OGT, OSBPL10, OSBPL11, OSBPL2, OTUB1, OTUD6B, OVCA2, P4HB, PABPC1, PACSIN2, PACSIN3, PAF1, PAFAH1B3, PAICS, PALLD, PARD3, PARD6B, PATL1, PCBP1, PCBP2, PCBP3, PCBP4, PCID2, PCK2, PCLAF, PCMT1, PCNA, PCYT2, PDCD2L, PDCD6IP, PDCL3, PDHA1, PDHX, PDIA3, PDLIM1, PDLIM5, PDP1, PDXDC1, PEAK1, PEBP1, PEPD, PES1, PEX19, PFAS, PFDN5, PFKP, PFN1, PGAM1, PGD, PGK1, PGLS, PGM2L1, PGP, PHC2, PHF12, PHF5A, PIAS1, PIAS4, PIK3C2A, PIN1, PITPNB, PITRM1, PKM, PKP2, PKP3, PLEC, PLEKHA5, PLEKHF2, PLEKHG3, PLK1, PLOD1, PLOD3, PLS3, PML, PMPCB, PNKP, PNP, POLA2, POLD3, POLDIP2, POLDIP3, POLE4, POLR1A, POLR1E, POLR1G, POLR2G, POLR2I, POP5, PPA2, PPFIBP1, PPIA, PPIH, PPL, PPM1G, PPME1, PPP1CC, PPP1R11, PPP2CA, PPP2CB, PPP2R1A, PPP2R2A, PPP2R5C, PPP2R5E, PPP4R2, PPP5C, PRDX5, PRDX6, PREP, PRKAA2, PRKAR1A, PRMT1, PRPS2, PRPSAP1, PRRC2C, PSAP, PSAT1, PSMA4, PSMA6, PSMB2, PSMB3, PSMB7, PSMB8, PSMC1, PSMC2, PSMC3, PSMC4, PSMC5, PSMC6, PSMD11, PSMD13, PSMD2, PSMD4, PSMD6, PSMD9, PSME1, PSME2, PSME3, PSMG1, PTBP1, PTBP3, PTGES3, PTPA, PTPN11, PUF60, PUM1, PURB, PUS7, PXN, PYCR3, PYGB, QSER1, RAB11FIP1, RAB13, RAB18, RAB1A, RAB21, RAB2B, RAB31, RAB7A, RABAC1, RABEP2, RABGGTB, RAC2, RACK1, RAD21, RAD50, RALGAPB, RALY, RAN, RANBP2, RANBP3, RANGAP1, RARS1, RB1, RBBP4, RBBP7, RBM14, RBM22, RBM25, RBM47, RBM4B, RBMXL1, RBPJ, RCC2, RDH13, REEP5, RELA, RFC1, RFC2, RFC5, RHOC, RIF1, RING1, RNF113A, RNF114, RNF2, RNF214, RNF40, RNF7, RNH1, RNPEP, RPL10, RPL11, RPL12, RPL14, RPL18, RPL18A, RPL23, RPL24, RPL27A, RPL3, RPL30, RPL32, RPL34, RPL36A, RPL4, RPL5, RPLP0, RPP25, RPRD2, RPS11, RPS12, RPS17, RPS2, RPS20, RPS21, RPS25, RPS27, RPS27A, RPS28, RPS29, RPS3, RPS3A, RPS4X, RPS5, RPS6, RPS6KA1, RPS8, RPSA, RPUSD3, RRAGC, RRBP1, RRM1, RRP12, RRP1B, RRP8, RSRC2, RTKN, RTN4, RTRAF, RUFY1, RUVBL1, S100A10, S100A11, S100A14, SAAL1, SAFB2, SAMHD1, SARS2, SART1, SCAF11, SCFD1, SCFD2, SCLY, SCYL1, SCYL2, SDCBP, SDHAF3, SEC13, SEC16A, SEC23B, SEC61B, SEH1L, SEPHS1, SERPINB2, SERPINB5, SERPINB6, SF1, SF3A1, SF3B1, SF3B5, SF3B6, SFN, SGF29, SGTA, SH3GL1, SH3GLB2, SH3PXD2B, SH3RF1, SHKBP1, SHMT2, SHROOM3, SHTN1, SIPA1L3, SIRAL1, SKP1, SLC25A24, SLC25A5, SLC25A6, SLC4A1AP, SLK, SMARCA5, SMARCC1, SMC1A, SMC2, SMC4, SMCHD1, SMG9, SMN1, SMNDC1, SMS, SNAP23, SNAPIN, SNRNP200, SNRPD2, SNRPF, SNU13, SNX1, SNX12, SNX27, SNX5, SNX6, SOCS2, SOD1, SOX2, SP1, SPAG9, SPATS2L, SPC25, SPCS2, SPECC1, SPINT2, SPR, SPRR1A, SPRYD4, SPTAN1, SPTBN1, SPTBN2, SPTLC1, SQSTM1, SRP68, SRP9, SRPK1, SRPRB, SRSF3, SRSF9, SSU72, STAG2, STAMBP, STARD7, STAU1, STAU2, STIP1, STK10, STK24, STK26, STK38, STK39, STRN, STUB1, SUCLA2, SUCLG1, SUGP2, SUPT4H1, SVIL, SYMPK, SYNRG, TACC1, TACC2, TACC3, TAF10, TAF12, TAF8, TAGLN2, TALDO1, TASOR, TBC1D13, TBC1D15, TBC1D4, TBCE, TCAF1, TCERG1, TCP1, TDRD7, TEAD1, TES, TESC, TGM2, THOC1, THOC7, THOP1, TIGAR, TIMCC, TIPRL, TJAP1, TJP2, TK1, TKT, TLE3, TLN1, TM9SF3, TMEM131, TMLHE, TMOD3, TMPO, TNFRSF12A, TNPO1, TNS3, TNS4, TOE1, TOMM34, TOP2A, TP53BP1, TPI1, TPM4, TPP2, TPRG1L, TPT1, TPX2, TRAFD1, TRAP1, TRAPPC10, TRAPPC4, TRIM21, TRIM25, TRIM28, TRIP11, TRIP12, TRIP6, TRMT10C, TRMT112, TRMT6, TRMT61A, TRMT61B, TRNT1, TSEN15, TSFM, TSLIG3B, TSLIG3C, TSN, TSNAX, TSR3, TSSC4, TTC1, TTLL12, TUBA1A, TUBA1B, TUBA1C, TUBB6, TUBG1, TUFM, TUFT1, TWF1, TXLNA, TXLNG, TXNDC12, TXNDC17, TXNDC5, UBA1, UBA2, UBA3, UBA52, UBA6, UBAP2, UBE2E1, UBE2G2, UBE2K, UBE2M, UBE2T, UBE2V1, UBE2Z, UBE3A, UBR4, UBR5, UBR7, UBXN4, UCK2, UGDH, UGP2, UNC45A, UQCRC1, UQCRC2, URI1, UROD, USO1, USP10, USP14, USP3, USP47, USP7, UTP14A, UTP18, VASP, VAT1, VBP1, VCP, VDAC1, VDAC2, VDAC3, VEZF1, VIL1, VKORC1, VPS26B, VPS26C, VPS51, VRK3, VSNL1, WAC, WAPL, WARS1, WDFY1, WDR1, WDR18, WDR45B, WDR82, WTAP, XPO1, XRN2, YES1, YWHAE, YWHAG, YWHAH, YWHAQ, YWHAZ, ZC3H11A, ZC3H13, ZC3HAV1, ZC3HC1, ZCCHC8, ZFAND5, ZFPL1, ZFR, ZFYVE21, ZGPAT, ZNF346, ZNF428, ZNF592, ZNF609, ZNF644, ZNF687, ZNF732, ZNRD2, ZW10, ZYX

Column: NIHMS1778911-supplement-Supplementary_dataset_1.xlsx-Cys_ABPP_Ratio__0_5__2-SYMBOL
Caption: positive regulator of the tumor suppressor p5324 (Fig. 1b, Extended Data Fig. 2a, and **Supplementary Dataset 1**)
Genes (59): ACTN4, ACTR3, ANP32A, CLIC1, CS, CSE1L, CTNND1, DSP, DTX3L, EPPK1, EPS8L2, FBXO30, GOPC, GSTP1, HCFC1, HNRNPA2B1, HNRNPDL, HNRNPH1, HNRNPL, HNRNPUL2, HSPA8, ILK, IPO5, KARS1, LGALS1, LGMN, LMNA, MBIP, MBNL2, MDH2, MRPL44, NCAPD2, NIBAN2, NSUN2, NUBP1, PCBP3, PDHA1, PML, PRDX6, PRKAR1A, PSMC3, RAB7A, RANGAP1, RPL23, RPL27A, RPS27, SPC25, SQSTM1, TBC1D4, TNPO1, TNS4, TRMT6, TUBA1B, TXNDC17, TXNDC5, UGDH, XPO1, YWHAG, YWHAZ

Column: NIHMS1778911-supplement-Supplementary_dataset_1.xlsx-All_Prot__Abundance_Data-PROTEIN
Caption: positive regulator of the tumor suppressor p5324 (Fig. 1b, Extended Data Fig. 2a, and **Supplementary Dataset 1**)
Genes (1724): AARS1, ABCE1, ABCF2, ABHD10, ABHD11, ACAA1, ACADSB, ACADVL, ACAT1, ACAT2, ACIN1, ACLY, ACO2, ACOT7, ACOT9, ACOX1, ACSL3, ACTA1, ACTB, ACTBL2, ACTC1, ACTG1, ACTN1, ACTN2, ACTN3, ACTN4, ACTR1A, ACTR2, ACTR3, ACTR3B, ADAR, ADD1, ADD3, ADH5, ADI1, ADK, ADNP, ADRM1, ADSL, ADSS2, AGL, AHCY, AHNAK, AHNAK2, AHSA1, AIMP1, AIMP2, AIP, AK1, AK2, AK3, AK4, AKR1B1, AKR7A2, ALCAM, ALDH16A1, ALDH18A1, ALDH1B1, ALDH2, ALDH3A1, ALDH4A1, ALDH5A1, ALDH6A1, ALDH7A1, ALDH9A1, ALDOA, ALDOC, ALYREF, ANK2, ANKFY1, ANLN, ANP32A, ANP32B, ANP32E, ANXA1, ANXA11, ANXA2, ANXA3, ANXA4, AP2B1, AP2M1, AP3B1, APEH, APEX1, API5, APLP2, APP, AQR, ARCN1, ARF1, ARF3, ARF4, ARF5, ARFIP1, ARHGAP35, ARHGDIA, ARID1A, ARID1B, ARIH1, ARL8A, ARL8B, ARPC1A, ARPC1B, ARPC2, ARPC3, ARPC4, ARPC5L, ASAH1, ASCC3, ASNS, ATG5, ATG9A, ATIC, ATL2, ATP1A1, ATP1B1, ATP2A2, ATP5F1A, ATP5F1B, ATP5F1D, ATP5IF1, ATP5PB, ATP5PO, ATP6V1A, ATP6V1B2, ATP6V1G1, ATXN2L, AURKB, BAG2, BAG3, BAG6, BCAT2, BCKDHA, BCLAF1, BLMH, BLVRA, BLVRB, BOD1L1, BOLA2, BOP1, BPHL, BPNT1, BPTF, BRCC3, BRD4, BRIX1, BTF3, BTF3L4, BUB3, BZW1, C19orf53, C1QBP, C1orf116, C5orf22, C6orf132, C8orf82, CACYBP, CAD, CALD1, CALM1, CALM2, CALM3, CALR, CALU, CAND1, CANX, CAP1, CAPG, CAPN1, CAPN2, CAPNS1, CAPRIN1, CAPZA1, CAPZA2, CAPZB, CARHSP1, CARM1, CARS1, CARS2, CASP3, CAST, CAT, CBX1, CBX3, CBX5, CCAR1, CCAR2, CCDC12, CCDC86, CCDC97, CCT2, CCT3, CCT4, CCT5, CCT6A, CCT7, CCT8, CD2AP, CDC37, CDC42, CDC5L, CDK1, CDK12, CDK2, CDK6, CDKN1B, CDKN2B, CDV3, CELF1, CEP170, CEP43, CERS2, CFDP1, CFL1, CFL2, CGN, CHD3, CHD4, CHD5, CHERP, CHMP1A, CHORDC1, CKAP5, CKMT1A, CKS1B, CKS2, CLGN, CLIC1, CLIC3, CLIC4, CLIP1, CLIP2, CLTC, CLUH, CMAS, CMPK1, CNDP2, CNN2, CNN3, CNOT1, CNOT12, CNPY2, CNPY3, COLGALT1, COMT, COPA, COPB1, COPB2, COPE, COPG1, COPS2, COPS3, CORO1B, CORO1C, COTL1, COX17, COX4I1, COX5A, COX6C, CPNE1, CPNE3, CPOX, CPSF1, CPSF2, CPSF3, CPSF6, CPSF7, CRABP2, CREBBP, CREG1, CRIP1, CRK, CRKL, CRYZ, CS, CSDE1, CSE1L, CSNK2A1, CSNK2A2, CSNK2A3, CSNK2B, CSRP1, CSTB, CSTF1, CTBP1, CTBP2, CTNNA1, CTNNB1, CTNNBL1, CTNND1, CTPS1, CTSA, CTSB, CTSC, CTSD, CTTN, CUL1, CUL2, CUL3, CUL4A, CUL4B, CWC15, CYC1, CYCS, CYTH1, CYTH2, CYTH3, DAG1, DAP3, DAPK2, DAPK3, DARS1, DARS2, DAZAP1, DBI, DBNL, DCK, DCP1A, DCPH1, DCTN1, DCTN2, DCTPP1, DDAH1, DDAH2, DDB1, DDB2, DDT, DDTL, DDX1, DDX17, DDX19A, DDX19B, DDX21, DDX23, DDX24, DDX39A, DDX39B, DDX3X, DDX42, DDX46, DDX5, DDX54, DDX6, DECR1, DEK, DERA, DHCR24, DHX15, DHX16, DHX29, DHX30, DHX36, DHX38, DHX9, DIAPH1, DIDO1, DIMT1, DIS3, DKC1, DLD, DLG3, DLST, DNAJA1, DNAJA2, DNAJB1, DNAJC10, DNAJC3, DNAJC8, DNM1L, DNMT1, DOCK7, DOHH, DPP3, DPY30, DPYSL2, DPYSL3, DRG1, DSG2, DSP, DSTN, DTD1, DTX3L, DTYMK, DUT, DYNC1H1, DYNC1I2, DYNC1LI2, DYNLL1, DYNLL2, EBNA1BP2, ECH1, ECHS1, ECI1, ECI2, ECPAS, EEA1, EEF1A1, EEF1A2, EEF1B2, EEF1D, EEF1G, EEF2, EFTUD2, EHD1, EHHADH, EIF1, EIF2A, EIF2B3, EIF2S1, EIF2S2, EIF3A, EIF3B, EIF3C, EIF3CL, EIF3D, EIF3E, EIF3F, EIF3G, EIF3H, EIF3I, EIF3J, EIF3L, EIF3M, EIF4A1, EIF4A2, EIF4A3, EIF4B, EIF4G1, EIF4G2, EIF4H, EIF5, EIF5A, EIF5A2, EIF5B, EIF6, ELAC2, ELAVL1, ELOB, EML2, EML4, ENAH, ENDOG, ENO1, ENOPH1, EOGT, EPB41L1, EPB41L2, EPB41L3, EPCAM, EPPK1, EPRS1, EPS8L2, ERH, ERO1A, ERP29, ERP44, ESD, ESRP1, ESYT1, ETF1, ETHE1, EVPL, EWSR1, EXOSC1, EXOSC10, EXOSC3, EZR, FABP5, FAH, FAM162A, FAM50A, FARSA, FARSB, FASN, FAU, FBL, FDXR, FEN1, FH, FILIP1L, FIP1L1, FKBP1A, FKBP2, FKBP3, FKBP4, FLII, FLNA, FLNB, FLNC, FNTA, FOXC1, FOXK1, FTH1, FTL, FTSJ3, FUBP1, FUBP3, FUCA1, FUS, FXR1, G3BP1, G3BP2, G6PD, GABARAP, GALC, GALE, GALM, GANAB, GAPDH, GART, GATAD2B, GATD3, GATM, GBA1, GBE1, GCC2, GCLC, GCLM, GCN1, GDI1, GDI2, GEMIN5, GFER, GFM1, GFPT1, GGH, GIGYF2, GIPC1, GLA, GLB1, GLO1, GLRX3, GLS, GLUD1, GMFB, GMPPA, GMPS, GNA13, GNAS, GNL1, GNL2, GNPDA1, GNPNAT1, GOLGA2, GOLGA4, GOLGB1, GOPC, GORASP2, GOT1, GOT2, GPI, GPKOW, GPRC5A, GPX1, GRB2, GRHPR, GRPEL1, GRSF1, GRWD1, GSN, GSPT1, GSPT2, GSR, GSTM1, GSTM3, GSTM4, GSTM5, GSTO1, GSTP1, GTF2F2, GTF2I, GTPBP4, GUK1, GYS1, H1-10, H2AC1, H2AC11, H2AC12, H2AC14, H2AC18, H2AC20, H2AC21, H2AC25, H2AC4, H2AC6, H2AC7, H2AJ, H2AX, H2AZ1, H2AZ2, H2BC11, H2BC12, H2BC12L, H2BC13, H2BC14, H2BC15, H2BC17, H2BC18, H2BC21, H2BC26, H2BC3, H2BC5, H2BC9, H3-3A, H3C1, H3C15, H4C1, HADH, HADHA, HADHB, HARS1, HAT1, HCFC1, HDAC1, HDAC2, HDGF, HDHD3, HDHD5, HDLBP, HELZ2, HEXA, HEXB, HEXIM1, HIBADH, HINT1, HLA-A, HMBS, HMGA1, HMGB1, HMGB2, HMGB3, HMGCS1, HMGN1, HMGN2, HMOX1, HMOX2, HNRNPA0, HNRNPA1, HNRNPA2B1, HNRNPA3, HNRNPAB, HNRNPC, HNRNPCL1, HNRNPCL2, HNRNPCL3, HNRNPCL4, HNRNPD, HNRNPDL, HNRNPF, HNRNPH1, HNRNPH2, HNRNPH3, HNRNPK, HNRNPL, HNRNPLL, HNRNPM, HNRNPR, HNRNPU, HNRNPUL1, HNRNPUL2, HP1BP3, HPRT1, HSD17B10, HSD17B4, HSDL2, HSP90AA1, HSP90AB1, HSP90B1, HSPA1A, HSPA1B, HSPA1L, HSPA4, HSPA5, HSPA6, HSPA8, HSPA9, HSPB1, HSPBP1, HSPD1, HSPE1, HSPH1, HTATSF1, HYOU1, HYPK, IARS1, IARS2, IBA57, IDE, IDH1, IDH2, IDH3A, IDH3B, IDH3G, IFI30, IK, IL18, ILF2, ILF3, ILK, IMP4, IMPDH1, IMPDH2, INF2, INTS3, IPO5, IPO7, IQGAP1, IRF2BP1, IRGQ, ISG15, ISOC2, ITGB1, ITGB4, ITPA, IVD, JPT1, JUP, KARS1, KAT8, KDM1A, KDM3B, KGD4, KHDRBS1, KHSRP, KIF2C, KIF4A, KIF5B, KIF5C, KLC1, KLC2, KLC3, KPNA1, KPNA2, KPNA5, KPNA6, KPNB1, KRAS, KRR1, KRT1, KRT13, KRT14, KRT15, KRT17, KRT18, KRT19, KRT32, KRT7, KRT8, KRT80, KTN1, LAD1, LAMC1, LAMP1, LAMTOR3, LANCL1, LAP3, LARP4, LARP7, LARS1, LASP1, LBR, LDHA, LDHB, LEO1, LETM1, LGALS1, LGALS3, LGMN, LIG1, LIG3, LIMA1, LLGL2, LMAN2, LMNA, LMNB1, LMNB2, LMO7, LOC102724594, LONP1, LPP, LRPAP1, LRPPRC, LRRC47, LRRFIP1, LRRFIP2, LSM14A, LSM14B, LSM4, LSM7, LSR, LTA4H, LUC7L, LUC7L2, LUC7L3, LYAR, LYPLA2, LYPLAL1, M6PR, MACF1, MACROH2A1, MAGOH, MAGOHB, MAK16, MAN2B1, MANF, MAP2K1, MAP2K4, MAP4, MAP4K4, MAP7, MAPK1, MAPK14, MAPK3, MAPKAPK2, MAPRE1, MARCKSL1, MAT2B, MATR3, MBD3, MCCC2, MCM2, MCM3, MCM4, MCM5, MCM6, MCM7, MCMBP, MCTS1, MCU, MDH1, MDH2, ME2, MEAK7, MED8, MEMO1, MESD, METAP1, METTL1, MGMT, MGST3, MIA3, MICAL2, MICALL1, MIF, MIPEP, MISP, MKI67, MOV10, MPST, MRE11, MRPL11, MRPL12, MRPL13, MRPL15, MRPL16, MRPL19, MRPL20, MRPL21, MRPL27, MRPL28, MRPL3, MRPL37, MRPL39, MRPL4, MRPL41, MRPL45, MRPL50, MRPL58, MRPS10, MRPS18A, MRPS22, MRPS23, MRPS27, MRPS33, MRPS6, MRPS7, MRPS9, MSH6, MSN, MTA1, MTA2, MTA3, MTAP, MTHFD1, MTHFD1L, MTHFD2, MTREX, MUC13, MVP, MYBBP1A, MYCBP, MYDGF, MYH10, MYH11, MYH14, MYH9, MYL12A, MYL12B, MYL6, MYL9, MYO1C, MYO1D, MYO6, MYOF, NAA10, NAA15, NAA25, NAA50, NACA, NAE1, NAGK, NAMPT, NANS, NAP1L1, NAP1L4, NAPRT, NARS1, NASP, NAT10, NAXE, NCAPG, NCBP1, NCOA5, NCSTN, NDUFAB1, NDUFS2, NELFE, NENF, NHERF1, NIBAN2, NIF3L1, NIFK, NIP7, NIPSNAP1, NIPSNAP2, NIT1, NIT2, NKRF, NLN, NME1, NME2, NMT1, NOA1, NOL6, NOLC1, NONO, NOP10, NOP2, NOP53, NOP56, NOSIP, NPC2, NPEPL1, NPEPPS, NPLOC4, NPM1, NPM3, NPTN, NQO1, NRBP1, NRDC, NSF, NSFL1C, NSUN2, NT5C2, NT5DC1, NUCB1, NUCB2, NUCKS1, NUCLEOLIN, NUDC, NUDT10, NUDT11, NUDT21, NUDT4, NUDT5, NUFIP2, NUMA1, NUP153, NUP160, NUP43, NUP50, NUP62, NUP98, NUTF2, OAS3, OAT, OCIAD1, OGDH, OGDHL, OGFR, OGT, OLA1, OPA1, OSBPL11, OTUB1, OTUD6B, P4HA1, P4HA2, P4HB, PA2G4, PABPC1, PABPC4, PABPN1, PACSIN2, PAFAH1B2, PAFAH1B3, PAICS, PAK2, PALLD, PAPSS1, PARK7, PARP1, PAWR, PCBD1, PCBP1, PCBP2, PCK2, PCM1, PCMT1, PCNA, PCYT2, PDCD11, PDCD6IP, PDE12, PDHA1, PDHB, PDIA3, PDIA4, PDIA6, PDLIM1, PDLIM5, PDLIM7, PDS5A, PDS5B, PDXK, PDZD11, PEA15, PEBP1, PEPD, PES1, PFAS, PFDN6, PFKM, PFKP, PFN1, PGAM1, PGD, PGK1, PGK2, PGM1, PGM2, PGM2L1, PGM3, PGRMC1, PHB1, PHB2, PHF3, PHPT1, PITPNA, PITPNB, PITRM1, PKM, PKP2, PKP3, PLCG1, PLEC, PLEK2, PLEKHG3, PLIN3, PLK1, PLOD1, PLOD3, PLRG1, PLS1, PLS3, PMPCA, PMPCB, PNN, PNP, PNPO, PNPT1, POF1B, POFUT1, POLD1, POLDIP2, POLDIP3, POLR1B, POLR1G, POLR2A, POLR2B, POLR2C, POLR2J, POTEE, POTEI, PPA1, PPA2, PPIA, PPIB, PPIF, PPIH, PPIL2, PPL, PPM1G, PPME1, PPP1CA, PPP1CB, PPP1CC, PPP1R12A, PPP1R13L, PPP1R2, PPP1R8, PPP2CA, PPP2CB, PPP2R1A, PPP2R2A, PPP4C, PPP5C, PPP6R1, PPP6R3, PPT1, PPWD1, PRDX1, PRDX2, PRDX3, PRDX4, PRDX5, PRDX6, PREP, PRIM2, PRKACA, PRKCI, PRKCSH, PRKDC, PRKRA, PRMT1, PRMT5, PRP4K, PRPF19, PRPF3, PRPF31, PRPF38A, PRPF4, PRPF6, PRPF8, PRPS1, PRPS1L1, PRRC2A, PRRC2C, PSAP, PSAT1, PSMA1, PSMA2, PSMA3, PSMA5, PSMA6, PSMA7, PSMA8, PSMB1, PSMB2, PSMB3, PSMB4, PSMB5, PSMB6, PSMB7, PSMC1, PSMC2, PSMC3, PSMC4, PSMC5, PSMC6, PSMD1, PSMD11, PSMD12, PSMD13, PSMD14, PSMD2, PSMD3, PSMD6, PSMD7, PSMD8, PSMD9, PSME1, PSME2, PSPC1, PSTPIP2, PTBP1, PTBP3, PTGES2, PTGES3, PTMA, PTPA, PTPN1, PTPN11, PTRHD1, PUF60, PUM3, PUS1, PVR, PWP1, PYCR1, PYCR2, PYGB, QRSL1, RAB11A, RAB11B, RAB11FIP1, RAB14, RAB1B, RAB21, RAB2A, RAB35, RAB7A, RACK1, RAD23B, RAD50, RAE1, RALA, RALB, RALY, RAN, RANBP1, RANBP2, RANGAP1, RAP1A, RAP1B, RARS1, RAVER1, RBBP4, RBBP7, RBM10, RBM12, RBM14, RBM15, RBM25, RBM26, RBM27, RBM3, RBM33, RBM39, RBM47, RBM8A, RBMX, RCC1, RCC2, RCN1, RCN2, RDH11, RECQL, REXO2, RFC5, RGPD3, RGPD5, RGPD8, RHOA, RHOC, RIF1, RIOX1, RNF2, RNF20, RNF40, RNPEP, RNPS1, RO60, RPA3, RPF2, RPL10, RPL10A, RPL10L, RPL12, RPL13, RPL13A, RPL14, RPL15, RPL17, RPL18, RPL18A, RPL19, RPL21, RPL22, RPL23, RPL23A, RPL24, RPL26, RPL26L1, RPL27, RPL27A, RPL28, RPL29, RPL3, RPL30, RPL31, RPL32, RPL34, RPL35, RPL36, RPL36A, RPL36AL, RPL37A, RPL38, RPL3L, RPL4, RPL5, RPL6, RPL7, RPL7A, RPL7L1, RPL8, RPL9, RPLP0, RPLP1, RPLP2, RPN1, RPN2, RPP30, RPP40, RPRD1B, RPS10, RPS11, RPS12, RPS13, RPS14, RPS15, RPS15A, RPS16, RPS17, RPS18, RPS19, RPS2, RPS20, RPS21, RPS23, RPS24, RPS25, RPS27, RPS27A, RPS27L, RPS28, RPS29, RPS3, RPS3A, RPS4X, RPS5, RPS6, RPS6KA1, RPS7, RPS8, RPS9, RPSA, RRBP1, RRM1, RRP12, RRP1B, RRS1, RSL1D1, RSU1, RTCA, RTCB, RTF2, RTN4, RTRAF, RUVBL1, RUVBL2, S100A10, S100A11, S100A13, S100A16, S100A6, SACK1H, SAE1, SAFB, SAFB2, SAMHD1, SARS2, SART1, SBDS, SCCPDH, SCP2, SDAD1, SDF2L1, SDF4, SDHA, SDHAF2, SEC13, SEC16A, SEC23A, SEC23B, SEC23IP, SEC24A, SEC24B, SEC24C, SEC31A, SEH1L, SEPHS1, SERBP1, SERPINB1, SERPINB5, SERPINB6, SERPINH1, SET, SETD7, SF1, SF3A1, SF3A2, SF3A3, SF3B1, SF3B2, SF3B3, SF3B4, SF3B5, SFN, SFPQ, SFXN1, SGTA, SH3BGRL3, SH3KBP1, SHMT2, SHROOM3, SHTN1, SKIC8, SLC12A2, SLC16A1, SLC25A1, SLC25A5, SLC25A6, SLC27A2, SLC2A1, SLC3A2, SLC4A1AP, SLIRP, SLTM, SMARCA2, SMARCA4, SMARCA5, SMARCC1, SMARCC2, SMARCD2, SMC1A, SMC2, SMC3, SMC4, SMCHD1, SMS, SMU1, SND1, SNRNP200, SNRNP40, SNRNP70, SNRPA, SNRPA1, SNRPB, SNRPB2, SNRPD1, SNRPD2, SNRPD3, SNRPF, SNRPG, SNRPN, SNW1, SNX6, SOD1, SOD2, SON, SORBS2, SORD, SP100, SPAG9, SPEN, SPTAN1, SPTBN1, SPTBN4, SQSTM1, SRM, SRP14, SRP54, SRP72, SRPK1, SRRM2, SRRT, SRSF1, SRSF10, SRSF11, SRSF2, SRSF3, SRSF5, SRSF7, SRSF9, SRXN1, SSB, SSBP1, SSRP1, ST13, STAG2, STAU1, STIP1, STK10, STK24, STMN1, STRAP, STRBP, STRN, STRN3, STRN4, STXBP2, STXBP3, SUB1, SUCLA2, SUCLG2, SUMF2, SUMO2, SUMO3, SUMO4, SUPT16H, SUPT5H, SUPT6H, SURF6, SWAP70, SYMPK, SYNCRIP, SYNE2, TACO1, TAF15, TAGLN, TAGLN2, TAGLN3, TALDO1, TANC1, TARDBP, TARS1, TBCA, TBCE, TCERG1, TCOF1, TCP1, TECR, TES, TEX10, TFG, TFRC, THOC2, THOC3, THRAP3, THUMPD1, THYN1, TIA1, TIAL1, TIMCC, TJP1, TJP2, TJP3, TKT, TLK1, TLK2, TLN1, TM9SF1, TM9SF2, TM9SF3, TMCO1, TMED10, TMEM33, TMOD3, TMPO, TMSB10, TMSB4X, TNPO1, TOM1L1, TOMM34, TOR1AIP1, TPD52L2, TPI1, TPM1, TPM2, TPM3, TPM4, TPMT, TPP2, TPR, TPT1, TPX2, TRAM1, TRAP1, TRIM16, TRIM24, TRIM25, TRIM28, TRIP10, TRIP11, TRIP12, TRIP6, TRIR, TRMT112, TRMT1L, TRMT5, TRMT6, TRMT61A, TSFM, TSLIG2, TSLIG3B, TSN, TSNAX, TSTD1, TTC1, TTLL12, TUBA1A, TUBA1B, TUBA1C, TUBA8, TUBB, TUBB2A, TUBB2B, TUBB3, TUBB4A, TUBB4B, TUBB6, TUBB8, TUBGCP2, TUFM, TWF1, TWF2, TXN, TXN2, TXNDC12, TXNDC5, TXNL1, TXNRD1, TYMP, TYMS, U2AF1, U2AF2, U2SURP, UBA1, UBA2, UBA52, UBA6, UBAP2L, UBB, UBC, UBE2I, UBE2L3, UBE2N, UBE2Z, UBQLN1, UBQLN4, UBR4, UBR5, UBXN1, UCHL3, UFC1, UFL1, UGDH, UGGT1, UGP2, UNC13D, UNC80, UPF1, UQCRC2, UROD, USP10, USP13, USP14, USP15, USP39, USP5, USP7, USP9X, USP9Y, UTP14A, UTP4, UTP6, VAPA, VARS1, VASP, VAT1, VBP1, VCL, VCP, VIL1, VIRMA, VPS35, VPS4A, WARS1, WARS2, WASHC2A, WASHC2C, WBP11, WDHD1, WDR1, WDR33, WDR44, WDR5, WTAP, XAB2, XPNPEP1, XPO1, XPO5, XRCC1, XRCC5, XRCC6, XRN2, YAP1, YARS1, YBX1, YBX3, YLPM1, YTHDF1, YTHDF2, YWHAB, YWHAE, YWHAG, YWHAH, YWHAQ, YWHAZ, YY1, ZC3H11A, ZC3H15, ZC3HAV1, ZCCHC8, ZFR, ZMYM4, ZNF207, ZNF217, ZNF326, ZNF579, ZYX
